Paper: PMC10134602 (part 2 of 2)
Gene lists read by software from the paper's tables and supplementary files (Rummagene). Names were converted to human gene symbols, whatever the organism studied; row order is not kept.

Column: 12974_2023_2781_MOESM5_ESM.xlsx-RNA-seq_CD4_HC_3rd-2nd-gene
Caption: (CD4+ n = 13,440 genes; CD8+ n = 13,448 genes) and CpGs (n = 740,**5**)  Additional file 5: Table S4. Results of differential analysis on RNA-seq data from multiple sclerosispatients
Genes (122): ABCC5 ABHD3 ADAM22 BCL11A BCL2 BCL2L14 BEST1 BHLHE40 BLCAP BTN2A2 C17orf100 C22orf39 CACNA1A CARS1 CCDC180 CCL4L2 CCR6 CD180 CDCA3 CLCC1 COQ10A CSNK2A2 DDX21 DHTKD1 DNASE1L3 EMG1 FAM219B FUT4 GBP1 GBP2 GBP4 GPR162 GSTM3 GTPBP4 H2AJ H4C14 H4C15 HAL HHEX HILPDA HSP90AA1 HSPA9 IARS1 IDH1 ING4 KCNE3 KHDC4 KLHDC8B LGALSL LYSET MBD5 MIA MILR1 MRPS5 MSL3 MTFR2 MTMR2 MYCL NAA40 NAPEPLD NFKB1 NKX3-1 NOL10 NOP14 NPIPA7 NTN4 NUCLEOLIN NUP43 PDE4B PLGLB2 PPFIA4 PPME1 PRDM1 RAB37 RBM4B RBM5 REG4 RGS2 RIPK2 RNASEH2C RNF227 RNFT1 RSRP1 SEMA3C SETDB1 SLC15A2 SLC35E3 SLC46A1 SMN1 SPMIP1 STAT1 SULT1A4 SUV39H1 TCAF2 TMED7-TICAM2 TMEM254 TMEM35B TMEM42 TMEM71 TRAF3IP3 TRPV1 TSPAN15 UPF3A USP42 VAMP1 WSB1 ZC3H12C ZCCHC18 ZDHHC15 ZFYVE21 ZKSCAN2 ZMYND15 ZNF185 ZNF234 ZNF248 ZNF512 ZNF606 ZNF692 ZNF785 ZRANB3 ZSCAN22 ZSCAN32

Column: 12974_2023_2781_MOESM5_ESM.xlsx-RNA-seq_CD4_HC_PP-3rd-gene
Caption: (CD4+ n = 13,440 genes; CD8+ n = 13,448 genes) and CpGs (n = 740,**5**)  Additional file 5: Table S4. Results of differential analysis on RNA-seq data from multiple sclerosispatients
Genes (391): ACOT7 ACVR1 ACVR1C ADAM19 ADAM22 ADGRE5 AFF1 AGK AKT1S1 AKTIP ALAD ALYREF ANAPC5 ANK3 ANKRA2 ANKRD22 ANKRD37 ANPEP ANXA7 APOL1 APOL2 APOL6 ARHGAP22 ARHGAP9 ARHGEF12 ARID5B ASB2 ATAT1 ATP2A2 B3GNT9 BATF3 BBS4 BCL2 BCL2A1 BCL2L1 BCL2L14 BCL3 BHLHE40 BIN2 BLCAP BLNK BNIPL C3orf18 CARS1 CASP6 CASP7 CCDC150 CCDC180 CCL3L3 CCNDBP1 CCR6 CCR7 CD274 CDC16 CDC25A CDCA3 CDK6 CDKL3 CDKN3 CEACAM1 CEMIP2 CENPU CENPW CGAS CHAC2 CHCHD7 CHST11 CHSY1 CISH CMKLR1 COPG1 COQ10A COX10 COX17 CRACDL CREB3L2 CSF1 CSNK1G1 CSNK2A1 CTPS1 CYB561D1 CYCS CYP51A1 CYTIP DACT1 DAPK2 DDX21 DENND2D DEPDC7 DNASE1L3 DNM1 DPP4 DRC2 DTX3L DUSP5 DYNLT2B ECI2 EDA EEF1AKMT1 EGR3 EIF4G1 EIF5A ELL2 ELMOD3 ENO1 ENOPH1 ENPP3 EPHB1 EPSTI1 ETF1 ETV3 ETV7 EZH1 FAM13A FAM219B FAM24B FBXO6 FKBP5 FNDC3B FNIP2 FRAT1 FRMD4B FURIN GALNT11 GBP1 GBP2 GBP4 GBP5 GIN1 GLS2 GNG10 GNRH1 GPC3 GPR132 GPR153 GPRASP2 GPRC5B GPRIN3 GREM2 GSTCD GTPBP4 GZMB H2AJ HDAC4 HEATR9 HNRNPAB HNRNPF HNRNPL HSD17B1 HSD17B7 HSPA13 HSPA9 ICAM1 IFFO2 IFNG IKZF4 IL15RA IL16 IL1R2 IL2RA ING4 IPO4 IQCC IRAG2 IRF1 IRF4 ISG20 JCHAIN KARS1 KIF23 KLF16 KLHL15 KLRF1 LANCL2 LARP1 LDHA LRRC32 LUC7L LY9 LYSET MAF MAFF MAMLD1 MAP7 MAPKAPK3 MB21D2 MBD4 MCAT MCEE MDFIC METTL1 MMD MRPS31 MRTO4 MSL1 MSL3 MTERF2 MTERF4 MTFP1 MTHFD2 MTRF1 MUC1 MYB MYH10 MYO1G NAA20 NAMPT NAT10 NBPF20 NDUFAF7 NEK9 NFKB1 NFKBIZ NGLY1 NIBAN3 NOL10 NOL6 NOLC1 NOP14 NOP16 NPIPA7 NPM3 NPTX1 NUCLEOLIN OFD1 OSM PAK3 PALD1 PAPLN PARP9 PCED1B PDAP1 PDE4B PES1 PFAS PIGW PIM1 PIM2 PJVK PLA2G7 PLD6 PLPP1 PLVAP POFUT4 POLR1A PPFIA4 PPME1 PPP1R3E PRDM1 PRMT3 PSMB2 PSMB9 PSMD3 PSME2 PTBP1 PTGER2 PTPN1 RAB37 RAN RANBP1 RBM3 RBM4B RCN1 RDH11 REG4 RETREG3 RGS16 RGS2 RIPK2 RLN1 RLN2 RNASE6 RNASEH2C RND2 RNF112 RNF19B RRAGB RRAS2 RRS1 SAMD4A SEMA3C SEPTIN3 SEPTIN4 SEPTIN6 SERBP1 SIAH2 SLC12A3 SLC15A2 SLC27A2 SLC35A1 SLC35A2 SLC35B3 SLC39A11 SLC40A1 SLC4A1AP SLC7A1 SLC7A6OS SLCO3A1 SMIM12 SMTN SND1 SNTB1 SOCS1 SOCS2 SOCS3 SOD2 STAT1 STAT3 STAU1 STK38 STMN1 SUV39H1 SYDE2 TAF4B TAP1 TAP2 TARS3 TBC1D31 TCAF2 TCL1A TFDP1 TFRC TIFAB TLR3 TMEM185B TMEM254 TMEM71 TMEM79 TNFAIP1 TNFRSF10D TNFRSF18 TNFSF8 TNPO2 TOMM22 TOMM40 TPBG TPM3 TRAF3IP3 TRAFD1 TREML2 TRIM45 TRIM68 TSPAN15 TSPAN31 TSR1 TTC22 TTC9C TUBD1 TXNL4A UBALD2 UBE2L6 UBQLN2 UPF3A UPP1 USP10 VAMP1 VARS1 VDAC1 VPS8 XPA YBX1 ZBP1 ZBTB16 ZCCHC18 ZDHHC15 ZDHHC23 ZFP37 ZKSCAN7 ZNF182 ZNF185 ZNF234 ZNF248 ZNF267 ZNF28 ZNF30 ZNF404 ZNF443 ZNF45 ZNF512 ZNF558 ZNF615 ZNF625 ZNF674 ZNF692 ZNF74 ZNF75D ZNF785 ZNF792 ZNFX1 ZSCAN32 ZSWIM7

Column: 12974_2023_2781_MOESM5_ESM.xlsx-RNA-seq_CD4_HC_3rd-1st-gene
Caption: (CD4+ n = 13,440 genes; CD8+ n = 13,448 genes) and CpGs (n = 740,**5**)  Additional file 5: Table S4. Results of differential analysis on RNA-seq data from multiple sclerosispatients
Genes (933): ABCA2 ABCC1 ABCD1 ABHD3 ABL1 ABL2 ABR ACBD3 ACO2 ACOT7 ACP5 ACVR1 ADAM19 ADAM28 ADAR ADCY9 ADD1 ADGRA3 ADGRE5 AFAP1 AFF1 AFTPH AHNAK AKAP13 AKIRIN1 ALAD ALDH6A1 ALG2 ALMS1 ALPK3 AMBRA1 AMER1 ANKHD1-EIF4EBP3 ANKRA2 ANKRD10 ANKRD11 ANKRD17 ANKRD36C ANKRD37 AP1S2 APH1B APOL2 APOL3 APOL6 APOOL ARFIP2 ARGLU1 ARHGAP22 ARHGAP35 ARHGDIA ARHGEF12 ARID1A ARID3B ARID5A ARID5B ARL14EP ARMC10 ARMC2 ARMCX3 ARSK ARV1 ASH1L ASXL1 ATF1 ATG12 ATG2A ATN1 ATOX1 ATP13A1 ATP5MF-PTCD1 ATP9B ATPAF1 ATXN1L ATXN7 AXIN1 B3GALNT2 B3GNT9 B4GALT6 B4GAT1 BANK1 BASP1 BATF3 BAZ2A BCKDHA BCL11A BCL2A1 BCL2L1 BCL2L14 BCL3 BCR BET1 BFAR BHLHE40 BLTP2 BNIP3 BNIPL BORA BORCS7 BPNT1 BRI3BP BRPF1 BRPF3 BRSK1 BSDC1 BTBD9 BTD C10orf143 C11orf71 C12orf60 C12orf76 C14orf119 C17orf100 C18orf54 C19orf47 C1orf54 C2CD3 C2CD5 C2orf42 C2orf69 C4BPB C4orf33 C5orf22 C9orf40 C9orf85 CABIN1 CAD CAMLG CAMTA2 CARD11 CARM1 CARS1 CASP6 CCDC126 CCDC134 CCDC152 CCDC57 CCDC78 CCDC88C CCDC90B CCR7 CD164 CD180 CD200R1 CD84 CDC37L1 CDK12 CDK2AP1 CDK5RAP2 CDK6 CDKN3 CEBPZOS CELF6 CEMIP2 CEP164 CEP19 CEP41 CEP43 CETN3 CFLAR CHCHD7 CHD2 CHD6 CHD8 CISD1 CLASP1 CLEC16A CLEC4C CLEC5A CLN5 CLPB CLPX CLSTN1 CLSTN3 CLUH CMKLR1 CMTR1 CNIH1 CNNM3 CNOT1 CNOT9 COMMD2 COMMD8 COPS5 CORO1B CORO7 COX11 COX15 COX20 CPOX CRACR2A CREB3L4 CREBBP CRLS1 CRY2 CSF2RA CSNK1G2 CUL9 CYB5D1 CYSLTR1 CYTH1 DAB2 DACH1 DACT1 DCAF1 DCAF4 DCPH1 DDX19A DENND4A DENR DEPDC5 DESI2 DFFA DGLUCY DHCR7 DHX34 DHX37 DHX38 DIMT1 DIPK2A DIS3L2 DLL1 DMWD DNAH1 DNASE1L3 DNM2 DNMT1 DNPEP DOCK2 DORIP1 DOT1L DPP9 DTWD1 DTX3L DUS3L DYNC1H1 E2F6 EBAG9 ECE1 ECHDC1 ECPAS EDA EDC4 EEF1AKMT1 EEF1AKMT2 EFCAB7 EHHADH EIF3J EIF4A2 EIF4G1 ELMO2 EP300 EPDR1 EPG5 EPHB1 EPS15L1 EPSTI1 ERC1 ERGIC2 ERI1 ERV3-1 ETNK1 ETV7 EXOSC8 FAAH2 FAAP20 FAM120AOS FAM13A FAM193A FAM219B FASLG FASN FBXL14 FBXO6 FCF1 FEZ2 FHL2 FITM1 FKBP7 FLACC1 FLNA FMC1-LUC7L2 FNBP1 FOXP3 FPGS FPGT FRA10AC1 FXYD7 FYCO1 FZR1 G6PD GAPT GAR1 GBF1 GBP1 GBP2 GBP4 GBP5 GCN1 GCSAM GEMIN2 GET1 GID4 GIN1 GINS1 GLE1 GMCL1 GNA12 GNAI3 GNL3L GNPDA2 GNPNAT1 GOLGA8R GOLGB1 GOLPH3L GON4L GOPC GOSR2 GPATCH11 GPATCH8 GPBP1L1 GPD1 GPR132 GPR162 GPRASP2 GRK2 GSKIP GSTK1 GTF2E2 GTF3C1 GTPBP1 GTPBP10 GTPBP8 GUK1 GVQW3 GZMB H2AC6 H4C15 HAUS7 HCFC1 HDAC2 HEATR1 HEATR5B HEBP2 HECTD4 HEG1 HERC1 HEXIM1 HHEX HIGD1A HIKESHI HIVEP1 HLA-DQA1 HMBOX1 HMGN1 HPS3 HS3ST3B1 HSD17B7 HTD2 HTT HUWE1 IAH1 ICAM1 ICE1 IFFO2 IFIH1 IFITM1 IFITM2 IGF2R IGIP IKBKG IL12RB2 IL15RA IL18BP IL1R2 IMPA1 ING1 ING4 INIP INO80 INPP5D INSIG2 INVS IPO4 IRAK4 IRF1 IRF2BPL ISOC1 ITGA4 ITPR3 ITPRIP JADE1 JCHAIN JKAMP JMJD7 JPT2 KATNIP KCNA2 KCNA3 KCNE3 KCNK6 KCTD12 KDELR2 KDM5A KDM5C KIF13B KIF1B KIF21B KIF27 KIN KLHL11 KLHL34 KMO KMT2A KMT2B KMT2D KRABD2 KRABD3 L2HGDH LBR LENG9 LGALS3BP LIAS LIG4 LILRA4 LMAN2L LMBRD1 LMF1 LPIN2 LRIF1 LRR1 LUZP1 LY6E LY75-CD302 LYPLAL1 LYSET MACF1 MADD MAMLD1 MAP3K14 MAP4 MAPK8IP3 MAPKBP1 MARCHF7 MARVELD1 MBD5 MECP2 MED1 MED13L MED15 MED20 MED24 MED25 MED31 MEF2C METTL1 METTL21A METTL25 MGA MICAL3 MID2 MIER2 MIF MIMS1 MINAR1 MINK1 MINPP1 MIS18A MITD1 MKKS MOSPD1 MOV10 MPEG1 MPHOSPH6 MPLKIP MROH1 MRPL30 MRPS30 MRPS31 MRPS5 MRS2 MRTFB MSANTD3 MT-ND6 MTERF3 MTFMT MTLN MTMR3 MTO1 MTOR MUC1 MVB12A MYB MYBBP1A MYCBP2 MYCL MYH9 MYO1G MYO9B N4BP1 NAPEPLD NAT10 NCOA3 NCOR2 NCR3LG1 NDC1 NDE1 NDUFV3 NEK11 NEK4 NEK6 NFIX NFKB1 NIBAN2 NIBAN3 NIPA2 NIPSNAP3A NKD1 NLRC5 NMNAT1 NOAZFP NRDE2 NSD1 NSD2 NUB1 NUMA1 NUP188 NUP205 NUP214 NUP42 NUP43 OGFR OMA1 ORC2 OSGEPL1 OSM OXSM P2RY10 P2RY14 PACS1 PALD1 PAM16 PAPLN PAPOLG PARD6B PARP10 PARP12 PARP14 PARP3 PARP9 PBX2 PCGF6 PCNT PDCD11 PDCL3 PDE4B PDK3 PDPK1 PEX3 PFAS PGRMC2 PHF21A PI4KA PIGF PIK3R5 PIP4P2 PLA2G7 PLCG1 PLCXD2 PLD4 PLEC PLEKHM1 PLEKHM2 PLEKHN1 PLPBP PMEPA1 PMFBP1 PML PNKP PNP POC1B-GALNT4 POLN POLR1B POLR2A POLR3D POM121C POMK POU2F2 PPAN PPAT PPM1D PPP1R16B PPP2R5A PPP6R1 PRDM1 PREPL PREX1 PRIM1 PRKD2 PRKX PROCR PRPF39 PRPF8 PRRC2A PRRT3 PSMB10 PSMB9 PSME1 PSME2 PTGES2 PTK2B PTPN23 PUSL1 PWWP2A PXMP4 PYGL QPCT RAB10 RAB14 RAB19 RAB22A RABL6 RAPGEF1 RASA3 RASA4B RBBP5 RBM14 RBM14-RBM4 RBM15 RBM34 RBM4B RCN2 REG4 RETREG3 REXO1 RFESD RGP1 RGS18 RGS2 RIDA RINL RLN1 RLN2 RMND5A RNASE4 RNASE6 RNASEH1 RNF123 RNF14 RNF157 RNF19B RNF213 RNF227 RNF31 RNF43 RNFT1 RNPS1 RPP14 RPTOR RRAGB RSBN1 RSBN1L RSPH4A RSRP1 RTEL1 RTTN RWDD3 SAR1B SBF1 SBNO2 SCAND1 SCML4 SDF4 SEMA3C SENP1 SENP8 SERP1 SETD1B SETD2 SFI1 SFMBT1 SFR1 SFT2D1 SIK3 SIKE1 SIPA1L1 SIRT5 SKA2 SKP2 SLC15A2 SLC16A4 SLC25A17 SLC25A26 SLC25A45 SLC30A5 SLC33A1 SLC35A1 SLC35A5 SLC35B3 SLC35E3 SLC37A1 SLC46A3 SLC60A1 SLC6A6 SLFN12L SMARCC2 SMARCD1 SMCR8 SMG5 SMG6 SMG7 SMIM12 SMIM13 SMIM30 SMIM8 SMPD4 SMTN SNAPC4 SNRNP200 SNRNP48 SNX18 SOCS1 SOX4 SP100 SP110 SP140 SP2 SPECC1L SPEN SPICE1 SPINK2 SPRY3 SPRYD4 SPTAN1 SRCAP SRP9 SRRM2 SRSF1 SS18L1 SSH1 STARD9 STAT1 STAT3 STAT5A STIMATE STK26 STMP1 STX17 SULT1A2 SUPT20H SUPT6H SUV39H1 SYDE2 SYNE2 SYNE3 SZT2 TAF15 TAF4 TAF6 TANGO6 TAP1 TAP2 TASOR2 TATDN3 TBC1D16 TBC1D2B TBC1D3B TBC1D9 TBPL1 TCAF1 TCAF2 TCEAL1 TCF20 TCF25 TCOF1 TCP11L2 TEC TEKTIP1 TEN1 TERF1 TESK2 TGDS THNSL1 THTPA TIA1 TIPRL TLN1 TLR10 TM6SF1 TMEM126B TMEM128 TMEM140 TMEM144 TMEM165 TMEM170A TMEM178B TMEM185B TMEM218 TMEM230 TMEM254 TMEM260 TMEM267 TMEM35B TMEM50B TMEM68 TMEM71 TMPPE TMX3 TNFRSF10D TNFRSF21 TNFRSF4 TNFSF8 TNIK TOB2 TOM1L2 TOP3A TP53BP2 TP53RK TRA2A TRAFD1 TRANK1 TRAPPC10 TRAPPC9 TRIM14 TRIM21 TRIM62 TRIM65 TRIM68 TRMO TRMT10A TRMT13 TRMT1L TRNT1 TRRAP TSEN15 TSLIG2 TSPAN13 TSPAN18 TTLL11 TUBB6 TUBD1 TUBE1 TXLNA TXLNG TXNDC15 TXNL4B UBA3 UBAP2 UBAP2L UBE2L6 UBE2T UBE2V2 UBR4 UBR5 UBXN2B UFD1 UGDH UPF1 UPRT URB1 USP11 USP32 USP42 UTP14C VAC14 VAMP4 VAMP5 VAMP7 VPS13D VPS29 VPS36 VTA1 WDR4 WDR7 WDR89 WDR90 WDTC1 WWP2 XPO1 XPO5 XPO6 XTBD1 YTHDF1 ZBED11 ZBED4 ZBED5 ZBED6 ZBP1 ZBTB16 ZC3H3 ZC3H7B ZC3H8 ZDHHC12 ZFP37 ZFP41 ZFP82 ZFYVE26 ZHX3 ZKSCAN7 ZMPSTE24 ZNF142 ZNF181 ZNF185 ZNF236 ZNF248 ZNF28 ZNF284 ZNF324 ZNF404 ZNF407 ZNF460 ZNF483 ZNF484 ZNF512 ZNF551 ZNF566 ZNF569 ZNF573 ZNF609 ZNF619 ZNF653 ZNF658 ZNF66 ZNF687 ZNF74 ZNF780A ZNF805 ZNFX1 ZNHIT6 ZSCAN20 ZSCAN32 ZW10 ZXDA ZZEF1

Column: 12974_2023_2781_MOESM5_ESM.xlsx-RNA-seq_CD4_HC_PP-2nd-gene_AveExpr_t_P_Value_adj_P_Val_B
Caption: (CD4+ n = 13,440 genes; CD8+ n = 13,448 genes) and CpGs (n = 740,**5**)  Additional file 5: Table S4. Results of differential analysis on RNA-seq data from multiple sclerosispatients
Genes (82): ACSL4 ADAM19 AK5 ANKMY2 ANKRD22 BATF2 BCLAF1P2 C16orf46 C1QB C3orf18 CASP3 CCDC62 CDC25A CDK6 CDKL3 CDKN3 CHAC2 CISH CYCS DACT1 DEPDC7 ENOPH1 ENPP3 EWSR1 FAM47E-STBD1 FNIP2 FST GCNT1 GLUL GNG10 GPC3 GPRC5B H4C14 ID2 IFI27 IFI6 IL15RA ILDR2 INMT IRF4 KLHL15 MAP7 MB21D2 MCAT MDFIC MUC1 NANP NFKBIZ NKX3-1 OSM PDE4B PGRMC1 PHYHD1 PIGW PIM1 PRDM1 RBM22 RCN1 RGS16 RNLS RPE SAMD4A SCIN SGO1 SH2D4A SLC27A2 SNTB1 SNX10 SOCS2 SOD2 STAT1 STPG1 SYP TAP2 TJP2 TMED7-TICAM2 TMIE TRIM45 UGCG UPP1 VMP1 ZNF625

Column: 12974_2023_2781_MOESM5_ESM.xlsx-RNA-seq_CD8_HC_2nd-1st-gene
Caption: (CD4+ n = 13,440 genes; CD8+ n = 13,448 genes) and CpGs (n = 740,**5**)  Additional file 5: Table S4. Results of differential analysis on RNA-seq data from multiple sclerosispatients
Genes (53): ACOT7 BAIAP2L1 BCL2L1 BNIPL BTBD19 CDK6 CISH CNIH3 COA6 COL7A1 CRPPA DNAJA4 EFHC1 EPS8L1 FBXL18 G6PC3 GRAMD4 IFI27 IFIT3 IPO4 LPIN3 LSM6 MACROD1 MTHFD1L MUC1 NACC1 NANS NME1 PARK7 PDZD2 PRH1 PYCR1 RANBP1 REM2 RIMBP3C RPL17-C18orf32 SEC61B SHQ1 SMIM11 SPRED3 SYCP3 TLR9 TNFSF4 TNNT3 TRIM74 TRIM8 TRIM9 TVP23C-CDRT4 ULBP2 UTS2 ZNF470-DT ZNF565 ZWINT

Column: 12974_2023_2781_MOESM5_ESM.xlsx-RNA-seq_CD8_HC_3rd-2nd-gene
Caption: (CD4+ n = 13,440 genes; CD8+ n = 13,448 genes) and CpGs (n = 740,**5**)  Additional file 5: Table S4. Results of differential analysis on RNA-seq data from multiple sclerosispatients
Genes (367): ABI3 ACADS ACKR3 ACOT13 ACTB ACTR3B ADAM28 ADAMTS1 ADGRB2 ADK AFAP1L1 AGTRAP AJM1 ALDH1B1 ALKBH7 ALPK1 ANKRD33B ANKRD50 ANP32B APOBEC3D APOBR ARHGEF2 ARPIN-AP3S2 ASB2 ATOSB ATP5F1D B3GALT9 B9D1 BATF BBC3 BOK BORCS6 BRMS1L BTBD19 C17orf100 C17orf58 C18orf21 C19orf25 C1S C1orf54 CABYR CACNB4 CALHM2 CAMKK2 CAPN15 CATSPER3 CATSPERQ CCDC102A CCDC127 CCDC141 CCDC28B CCNJL CCNQ CD180 CD55 CD69 CD79B CDHR2 CDK6 CHCHD5 CHPF CHRNA5 CHST14 CIART CIRSR CLDND2 CLIC2 CNN3 COQ8B CORO1A CORO1B CRYBG1 CSNK2A2 CWC15 CXCR1 CXCR2 CXXC5 CYP4F12 CYP4F22 DACT1 DCBLD2 DDAH2 DDX21 DENND4A DEPDC1B DGCR6 DNAAF10 DNAAF11 DNAJC2 DNASE1L2 DOK2 DOLPP1 DPF3 DRICH1 DSEL DTX4 DUSP7 EAPP EDA EFHC1 EFNA3 ENDOG ENTPD4 EPAS1 FAM185A FANCE FBXO32 FBXW9 FES FKBP1B FMC1 FNIP2 FNTB FUT7 GALK1 GATA6 GATD1 GBP1 GFOD2 GINM1 GLIS3 GOLGA8S GPR150 GPR68 GSPT1 GZMM H2BC5 HIBCH HIC1 HIKESHI HIVEP1 HOMEZ HSD17B6 HSD3B7 HSPA1B HSPA9 IFFO2 IGFLR1 IQSEC2 IRAG2 IRF7 IRS2 ISOC2 ITGA6 ITPKC JAG2 JPT2 KCNK6 KCTD11 KDM6A KIR2DL1 KIR3DL1 KLHDC1 KTN1 LARGE1 LARP7 LAT2 LCN12 LFNG LILRA6 LILRB1 LIMA1 LIPE LRFN4 LRRC8B LTV1 LYL1 LYSET MAGI2 MAP1LC3A MAP1S MASTL MBD3 MIA MICALL2 MIF MISP3 MOB3A MPPED2 MRM1 MRPL36 MRPS12 MRPS22 MTG2 MVK MYB MYO1A N4BP2 NAA38 NAGA NAGS NEK10 NFKBIZ NHLH1 NID2 NMNAT1 NR4A2 NRROS NSRP1 NUDT7 OLFM2 OMG OPLAH OPRL1 ORAI3 OSBP OSCAR P3H4 PACSIN2 PAFAH1B3 PARD3B PAX5 PBK PC PCDHGB3 PDCL3 PDE4B PDE4D PDLIM2 PDLIM7 PDSS1 PDZK1 PFKFB3 PGAP1 PHF3 PJVK PLEKHF1 PLEKHN1 PLOD1 PLS1 PMPCB POLR2L POP1 POP7 PRSS16 PSD2 PSMC1 PSPH PSPN PSTK PTGDR PTGDS PTPRCAP RAB33A RABGGTB RARS1 RASSF4 RBM17 RECQL4 RFX1 RGS1 RGS19 RGS3 RIMBP3B RINL RLN1 RMP64 RNASE6 RP9 RPAIN RPL17-C18orf32 RRAGD RTN2 RTN4R RUBCNL RXRA SAC3D1 SACK1G SATB2 SAXO2 SAXO4 SCAMP5 SCAND1 SCARF1 SCML1 SCN11A SCRIB SCUBE3 SEC14L2 SEMA4B SERPINB8 SGK2 SH2D3C SH3PXD2B SHB SLAMF8 SLC16A11 SLC25A10 SLC25A25 SLC25A27 SLC35D2 SLC38A12 SLIT1 SMC3 SNAPC2 SNX24 SPACDR SPIB SPINT1 SPIRE2 SPRED2 SPRED3 SPSB2 STAB1 STAT1 STPG1 STX1A SULT1A4 SYCP3 TAMALIN TBL3 TCAF2 THAP8 TIMCC TIMM13 TIPE2 TMED7-TICAM2 TMEM216 TMEM220 TMEM250 TMEM35B TMEM81 TMT1A TNFAIP3 TNFRSF1A TNFRSF4 TOLLIP TOR4A TPK1 TRAPPC5 TRIM47 TRIM74 TRIM8 TRIM9 TRPM2 TRPV1 TRUB2 TTLL12 TTN UBALD1 UBL4A UBTD1 UCP2 UIMC1 VASP VCAM1 VPS72 WDR18 YIF1A ZBTB10 ZFP64 ZHX1-C8orf76 ZKSCAN3 ZNF18 ZNF296 ZNF559-ZNF177 ZNF575 ZNF625 ZNF653 ZNF696 ZNF726 ZNF74 ZNF774 ZNF80 ZNF865 ZRANB3 ZSWIM9

Column: 12974_2023_2781_MOESM5_ESM.xlsx-RNA-seq_CD8_HC_PP-3rd-gene
Caption: (CD4+ n = 13,440 genes; CD8+ n = 13,448 genes) and CpGs (n = 740,**5**)  Additional file 5: Table S4. Results of differential analysis on RNA-seq data from multiple sclerosispatients
Genes (648): ABCA6 ABCA7 ABHD8 ACADS ACAP3 ACD ACKR3 ACTR3B ACVR1 ADAM19 ADAM8 ADAP1 ADCK5 ADGRB1 ADGRB2 ADGRG5 ADM5 AFAP1L1 AGAP3 AGFG2 AGTRAP AHDC1 AHR AIFM2 AIMP1 AJM1 ALDH16A1 ALKBH7 AMDHD2 ANAPC11 ANK3 ANKRD13B ANTKMT AP4M1 AP5Z1 APBA3 APOL6 APOO ARHGEF2 ARK2N ARMC12 ARPIN-AP3S2 ARVCF ASB2 ASCC1 ASCC3 ASPSCR1 ATAD3A ATAD3B ATP5F1D ATP5PF B4GALNT4 BAD BAHD1 BAIAP2 BATF BBLN BCL11A BCL2 BCL2A1 BEX5 BMP1 BRAT1 BSG BTBD2 C19orf25 C1orf159 C1orf54 C9orf43 CACNA2D2 CAPN10 CAPN15 CAPN5 CARMIL3 CASTOR1 CATSPER3 CATSPERQ CBX6 CCDC124 CCDC141 CCDC183 CCDC22 CCDC24 CCDC28B CCDC50 CCDC61 CCDC85B CCM2 CCNH CCNK CCNQ CD151 CD55 CD69 CDHR2 CDK2AP2 CDK6 CDKL3 CEBPA CEMIP2 CEP131 CEP89 CHCHD5 CHPF CHRNA10 CHRNE CHTF18 CIAPIN1 CIART CIRSR CISH CKLF-CMTM1 CLCN2 CLDND2 CLIC2 CLPP CMKLR1 CNNM2 COL6A1 COL7A1 COLGALT1 COQ2 COQ8B CORO1A CORO1B COX7A2 COX7B CPTP CRACDL CRYBG1 CSK CTRC CUX2 CWC27 CXCR2 CYLD CYP4F12 CYTIP DACT1 DBP DCAF15 DCBLD2 DDX21 DENND4A DGAT2 DGKQ DISP2 DMRTC1B DNAAF10 DNASE1L2 DOK2 DOLPP1 DPM3 DPP7 DSEL DST DTYMK DUSP5 DVL1 E4F1 ECI1 EDA EFNA3 ENDOG ENTREP3 EPSTI1 ERMAP ERVK3-1 ETF1 FAAP100 FADS2 FAIM FAM174B FAM185A FAM241A FASN FBXO32 FBXO34 FBXW5 FBXW9 FCRLB FGFR2 FKBP1B FKBP5 FLACC1 FNBP1L FTSJ1 FUT8 GADD45GIP1 GALE GALK1 GATA6 GATD1 GBP1 GBP2 GBP4 GBP5 GFOD2 GLI4 GLIS3 GLOD4 GLRX2 GNAZ GNB1L GOLGA8K GOLGA8S GPAA1 GPR150 GPR173 GPR68 GPSM1 GSDMA GSDMD GTF2B GYS2 GZMM H1-10 H2BC5 HAGHL HDAC10 HDGFL2 HEATR1 HEATR5B HERPUD1 HIC1 HIKESHI HIVEP1 HSD17B6 HSPA1B HSPA9 HSPBP1 IAH1 IARS1 IDUA IFFO2 IGFLR1 IK IL2RA INTS12 IQSEC2 IRAG2 IRF4 IRF7 ISG15 ISM1 ISOC2 ITGA1 IZUMO4 JAG2 JOSD2 KCNK6 KCTD11 KDM6A KHK KIAA0408 KIF19 KIFC3 KIR3DL1 KLC2 KLF9 KLHL13 KLHL15 KLHL17 KLHL5 KLKB1 LAPTM4B LARGE1 LCAT LCN12 LIME1 LIN7B LIPE LLGL2 LMAN2L LRCH1 LRFN4 LRRC34 LRRC45 LRRC56 LRRC8B LRRN1 LRTM3 LRWD1 LY96 LYPD3 MAGI2 MAMDC4 MAP1LC3A MAP1S MAP3K10 MAPK12 MAPK8IP1 MASTL MATK MB21D2 MBD3 MBD5 MBLAC1 MED16 MEF2B MELTF METRN MEX3D MIA MIB2 MICALL2 MIER2 MIF MIIP MISP3 MKNK2 MMP23B MOB3A MON1A MORN2 MPG MRPL36 MRPL4 MRPL41 MRPL50 MRPS12 MSH3 MSH5 MTG2 MTHFD1L MTHFD2 MTM1 MTMR10 MUC1 MUS81 MVD MVK MXD3 MYB MZT2B N4BP2 NAA38 NADK NAGS NAMPT NAPRT NBDY NCKAP5L NCLN NDOR1 NDUFA1 NDUFV2 NDUFV3 NELFA NEXN NFKB1 NFKBIZ NHERF2 NHLH1 NHSL3 NID2 NKAPD1 NME3 NOP58 NOXA1 NPIPB15 NR1H3 NRROS NSUN5 NT5M NTHL1 NUBP2 NUDT22 NUP160 OGFOD3 OPA1 OPLAH OPRL1 P3H4 PACSIN2 PAFAH1B3 PANK4 PARP10 PARP9 PARS2 PAX5 PAXX PC PCDH1 PCDHGB6 PCSK4 PDCL3 PDE4B PDF PDK1 PDLIM2 PDLIM7 PDZK1 PEX2 PGAP6 PHF3 PIEZO1 PIK3CB PIM2 PITPNM1 PKD1 PKN3 PLEKHA4 PLEKHF1 PLOD1 PLOD3 PLPP1 PLXNA4 PODN POLD1 POLR2L POLRMT POP7 PPFIA3 PPP5C PROM2 PRR22 PRSS35 PRXL2B PSD2 PSME2 PSMG2 PSPN PSTPIP1 PTDSS2 PTGDS PTOV1 PTPRCAP PUS1 QPCTL RAB11B RABEP2 RABL6 RAC3 RAD51B RAI1 RASAL3 RASL11A RASSF4 RASSF7 RAVER1 RBM14 RECQL4 RELL1 REPS1 RFNG RFX1 RGPD8 RGS1 RGS14 RHBDD3 RIMBP3B RINL RNPEPL1 RP9 RPS6KA4 RPUSD1 RRAGD RTN2 RXRA SACK1G SAMD1 SAMSN1 SAP25 SATB2 SAXO4 SBF2 SCAF8 SCAND1 SCLY SCML4 SCN11A SCRIB SCUBE3 SDF2L1 SELENOO SEM1 SEMA4B SERPINB8 SGK1 SGK2 SH2D3C SH3GL1 SHB SHLD3 SIGIRR SIRT6 SIX5 SLA SLC16A11 SLC19A1 SLC25A10 SLC25A19 SLC25A22 SLC25A25 SLC26A11 SLC2A3 SLC33A2 SLC35D2 SLC38A12 SLC4A2 SLC52A2 SLC67A1 SLC75A1 SLIRP SLIT1 SLX1A SMAP2 SMC3 SMIM11 SNAPC2 SNAPC4 SNN SNRPG SNURF SOCS1 SOCS6 SPHK1 SPINT1 SPIRE2 SPMIP8 SPRED2 SPSB2 SPSB3 SPTBN5 SSBP4 ST6GALNAC2 STAT1 STRADB STX1A SVBP SYTL1 TAB2 TAMALIN TAOK2 TAS1R3 TASOR2 TBC1D10C TBC1D3B TBC1D3D TBL3 TCAF2 TCAP TCF3 TCHP TEDC1 TEKTIP1 TET2 TGS1 THADA THAP3 THAP8 THEM6 TIGD1 TIGD5 TIMM13 TMC6 TMED7-TICAM2 TMEM129 TMEM161A TMEM178B TMEM220 TMEM250 TMEM79 TMEM81 TMUB1 TNFRSF11A TNFRSF4 TNFSF12-TNFSF13 TNFSF8 TNK2 TOB1 TOLLIP TONSL TOR2A TP53I13 TPK1 TPRN TRABD TRAFD1 TRAK2 TRAPPC5 TREX2 TRIM17 TRIM47 TRIM65 TRIM8 TRMT61A TRO TRPM2 TRPV1 TRUB2 TSLIG3C TSR3 TTC16 TTC28 TTLL12 TTLL5 TUBB4A TUFT1 TVP23C-CDRT4 TXK TXNDC16 TXNIP UBALD1 UBASH3B UBE2H UBE2J2 UBL4A UBTD1 UGCG UNC13D UPK3B USP35 VMA12 WDR18 WFS1 WIZ WRN YIF1A YIF1B ZDBF2 ZDHHC8 ZFP36L1 ZFPM1 ZFYVE21 ZFYVE28 ZGLP1 ZGPAT ZHX1-C8orf76 ZKSCAN3 ZMYND19 ZNF184 ZNF250 ZNF267 ZNF28 ZNF296 ZNF304 ZNF341 ZNF350 ZNF410 ZNF551 ZNF625 ZNF653 ZNF74 ZNF805 ZNF865 ZNRD2

Column: 12974_2023_2781_MOESM5_ESM.xlsx-RNA-seq_CD8_HC_3rd-1st-gene
Caption: (CD4+ n = 13,440 genes; CD8+ n = 13,448 genes) and CpGs (n = 740,**5**)  Additional file 5: Table S4. Results of differential analysis on RNA-seq data from multiple sclerosispatients
Genes (307): ACER2 ACTR3B ADAM19 ADAM22 ADAM28 ADGRA2 ADGRB2 ADO ADSS1 AFAP1L1 AJM1 ANKK1 APOL6 APOM APOO ARPIN-AP3S2 ATP1B1 ATXN10 AURKC B3GALT9 B9D1 BACE2 BAHD1 BAIAP2L1 BBC3 BCL2 BCL2A1 C18orf21 C1QBP C1orf115 C1orf54 C1orf74 C4BPB CATSPER3 CCDC141 CCDC183 CCM2 CCNE1 CCT2 CD180 CD1C CD300LB CD93 CDHR2 CDK6 CENPN CENPP CHCHD3 CHRNA10 CHST14 CIART CKLF-CMTM1 CLDND2 CLEC12A CMSS1 COG4 COL7A1 COP1 COPG2 COX6C CRPPA CRYBG1 CTPS1 CTU1 CXCR2 CYP27A1 CYP4F12 CYP51A1 DACT1 DDX21 DDX47 DENND4A DGUOK DNAI3 DNAJC9 DNASE1L2 DPF3 DTX4 DUSP5 EDN1 EFHD1 EFNA3 EPAS1 EPSTI1 ERFL ETF1 ETV7 FAM161B FAM174B FAM185A FAM241A FAM43A FBXW9 FCRL1 FES FUT7 GALK1 GATD1 GBP1 GBP2 GBP4 GBP5 GCAT GGCT GINM1 GLIS3 GLRX2 GPR68 GTF2B GTF2F2 GTPBP4 HNRNPM HROB HSD17B6 HSD3B7 HSPA1B HSPA9 HSPD1 HSPE1 IAH1 IFFO2 IFI27 ILF2 IRF1 IRF4 ITPKC JPT2 KCNK6 KCTD11 KIR3DL1 LAPTM4B LCN12 LDHA LILRA6 LNP1 LRCH1 LRP12 LRRC34 LTV1 LYSET MAGED4B MB21D2 MCAM MGST2 MIA MICALL2 MISP3 MKKS MORN1 MRPL40 MRPS31 MSMO1 MTHFD1L MTHFD2 MTX2 MUC1 MUC16 MYB NAGS NAMPT NANS NDC80 NDUFAB1 NEK10 NFKB1 NID2 NME1 NMNAT1 NOP14 NPIPB6 NSMCE2 NUCLEOLIN OPLAH ORAI3 OTOF PARP9 PAX5 PCDH1 PCDHGB3 PDCL3 PDE4B PDGFB PDLIM7 PDZK1 PEX2 PGAP1 PIGW PKN3 PLEKHA4 PLPP1 PLXNA4 PMPCB POLE2 PPARGC1B PRSS16 PRSS35 PSMA1 PSMA2 PSMA6 PSMC1 PSMC2 PSMD6 PSPN PTGDS PXMP4 PYCR1 RAB28 RAN RARS1 RASL11A RDM1 RGS12 RGS14 RIMBP3B RINL RIOK1 RLN1 RUBCNL RXRA SAMSN1 SAP25 SATB2 SCAMP5 SCUBE3 SEC14L1 SEM1 SGK2 SH2D3C SH3BP5L SHB SIGLEC9 SLC16A11 SLC25A25 SLC25A33 SLC26A11 SLC37A2 SLC7A3 SLIT1 SMS SNRPD1 SNX15 SNX24 SOCS2 SPACDR SPIB SPINT1 SPMIP8 SPRED2 SSBP1 ST6GALNAC2 STAB1 STAT1 STAT5A STX1A SULT1A4 TAMALIN TBC1D8 TBC1D9 TCAF2 TCHP TEKTIP1 TFRC TGFBI TIAM2 TIMM23 TLR9 TMEM178B TMEM79 TMEM81 TMPRSS13 TMT1A TNFSF4 TRIM47 TRIM61 TRMT10C TRPV1 TSEN34 TSLIG1 TVP23C-CDRT4 TXNDC5 UCHL3 UCP3 UFD1 UQCC3 USP35 VRK1 VSIG4 WBP11 WDPCP WFS1 XPO5 ZFP64 ZKSCAN2 ZKSCAN3 ZNF2 ZNF28 ZNF296 ZNF425 ZNF547 ZNF613 ZNF625 ZNF74 ZNF774 ZNF805 ZRANB3 ZSCAN22 ZWINT

Column: 12974_2023_2781_MOESM5_ESM.xlsx-RNA-seq_CD8_HC_PP-2nd-gene
Caption: (CD4+ n = 13,440 genes; CD8+ n = 13,448 genes) and CpGs (n = 740,**5**)  Additional file 5: Table S4. Results of differential analysis on RNA-seq data from multiple sclerosispatients
Genes (64): ABCA6 ADAP2 AJUBA ANKAR ANKRD23 B3GALT9 BAIAP2 BCL2 BRMS1L C1S CCNJL CDK5RAP3 CISH CNIH3 CUX2 DCT DNAAF11 FZD6 GAL3ST4 GBP1 IL2RA IZUMO4 KIAA0408 MDGA1 MTHFD2 MYO1E NEK6 NEXN NUAK1 NUDT7 OMG ORC5 PIM1 PJVK PLCD3 PLEKHA6 PLLP PROM2 PSTK REM2 RFX2 RPL17-C18orf32 SAXO2 SDHAF4 SFRP5 SHC2 SLC9A5 SNRNP70 SNUPN SPACA9 SPRED3 STAT1 STRADB SUGP2 SYCP3 TAGAP TASL TMT1A TNFRSF11A TRIM74 TRIM9 VSIG4 ZNF501 ZNF774
